Paper: PMC4636226 (part 15 of 18)
Source: Rummagene, which extracts columns of genes from supplementary tables. Genes are given as human symbols even where the study used another organism, and not in the table's order.

Column: pone.0141171.s004.xls-Genes_UP_mRNA-Unnamed_11
Genes (1722): A1BG, AAGAB, AAMP, AARS1, ABCF2, ABHD14A, ABHD17A, ABI3, ABRACL, ABRAXAS1, ACAA2, ACADM, ACAT1, ACO2, ACOT8, ACP5, ACSL5, ACSS1, ACTB, ACTL6A, ACTR2, ACTR3, ACTR6, ADA, ADAM10, ADD3, ADGRE5, ADGRG1, ADH5, ADISSP, ADSL, ADTRP, AGFG1, AGTRAP, AHCY, AHCYL1, AHSA1, AIDA, AIFM1, AK2, AKR1A1, AKR7A2, ALDH18A1, ALDH9A1, ALDOA, ALDOC, ALG3, ALG8, ALKBH7, ALOX5AP, ANAPC11, ANAPC13, ANAPC16, ANAPC7, ANP32A, ANP32B, ANTKMT, ANXA2, ANXA4, ANXA5, ANXA6, AOAH, AP1M1, AP1S1, AP1S2, AP2B1, AP2M1, AP2S1, APEH, APEX1, APMAP, APOBEC3C, APOBEC3G, APOL1, APRT, ARF3, ARFRP1, ARL1, ARL2, ARL5A, ARL6IP5, ARL6IP6, ARLN, ARMC6, ARPC1B, ARPC2, ARPC3, ARPC4, ARPC5, ARRDC3, ASAH1, ASCC1, ASH2L, ATF1, ATG3, ATIC, ATOX1, ATP13A3, ATP1A1, ATP2B4, ATP5F1A, ATP5F1B, ATP5F1C, ATP5F1D, ATP5F1E, ATP5MC1, ATP5MC2, ATP5MC3, ATP5ME, ATP5MF, ATP5MJ, ATP5MK, ATP5PB, ATP5PD, ATP5PF, ATP5PO, ATP6AP2, ATP6V0E1, ATP6V0E2, ATP6V1D, ATP6V1F, ATPAF1, ATRAID, ATXN10, AURKAIP1, AZI2, AZU1, B3GALT6, BABAM1, BACC1, BAG1, BANF1, BATF, BAX, BBLN, BCL2, BCL2L1, BCL2L12, BCL2L13, BEX3, BID, BIN1, BLCAP, BLOC1S1, BLVRA, BOLA3, BORCS7, BRK1, BSG, BST2, BTN3A2, BZW2, C11orf68, C12orf75, C12orf76, C14orf119, C15orf40, C19orf12, C19orf25, C1QBP, C1orf162, C22orf39, CA5B, CALCOCO2, CALHM6, CALM2, CALM3, CALR, CANX, CAP1, CAPG, CAPN1, CAPN2, CAPZB, CARD16, CASP1, CASP4, CASP6, CAT, CBFB, CBR1, CBX1, CBX3, CCDC107, CCDC124, CCDC167, CCDC32, CCDC85B, CCDC90B, CCDC97, CCNB1IP1, CCND3, CCNG1, CCNI, CCT3, CCT5, CCT6A, CCT7, CCT8, CD164, CD2, CD244, CD27, CD300A, CD320, CD37, CD38, CD3D, CD3E, CD3G, CD46, CD48, CD52, CD53, CD63, CD69, CD7, CD74, CD79B, CD81, CD82, CD8A, CD8B, CD8B2, CDC26, CDC37, CDC42, CDC42EP3, CDC50A, CDIPT, CDK2AP2, CDK4, CDK6, CEACAM21, CENPB, CENPK, CERS2, CERS4, CFAP298, CFAP97, CFDP1, CFL1, CFLAR, CFP, CHCHD1, CHCHD10, CHCHD2, CHCHD3, CHCHD5, CHCHD7, CHID1, CHMP2A, CHMP4A, CHMP5, CHMP6, CHP1, CHST12, CHST2, CHTF8, CIAO1, CIAO2A, CIAPIN1, CINP, CISH, CITED4, CKLF, CKS1B, CLIC3, CLNS1A, CLPP, CLPTM1L, CLSTN3, CMC1, CMC2, CMPK2, CMSS1, CMTM3, CNDP2, CNIH1, CNN2, CNOT11, CNPY2, CNPY3, COA3, COA4, COA5, COA6, COA8, COASY, COG4, COMMD3, COMMD3-BMI1, COMMD4, COMMD6, COMMD7, COMMD8, COMT, COPA, COPB2, COPE, COPS5, COPS6, COPS7B, COPS9, COPZ1, COQ4, COQ9, CORO1A, CORO1B, COTL1, COX11, COX14, COX16, COX5A, COX5B, COX6A1, COX6B1, COX6C, COX7A2L, COX7C, COX8A, COXFA4, CPNE1, CPNE3, CREB3, CREBL2, CREG1, CRELD1, CRELD2, CRLS1, CSK, CST7, CSTB, CTDNEP1, CTDSP1, CTNNBL1, CTSC, CTSD, CTSG, CTSH, CTSS, CTSW, CTSZ, CUEDC2, CWC27, CX3CR1, CXXC5, CYB561A3, CYB5A, CYB5B, CYB5R1, CYB5R4, CYBA, CYBC1, CYC1, CYFIP2, CYP4V2, DACT1, DAD1, DAP3, DARS1, DBI, DBNL, DCAF11, DCAF13, DCK, DCPS, DCTD, DCTN2, DCTN3, DCTPP1, DDB1, DDOST, DDT, DDX41, DDX60, DECR1, DEFA3, DEFA4, DEK, DEMA1, DENND2D, DENR, DERA, DEXI, DGUOK, DHPS, DHRS12, DHRS4, DHRS4L2, DHRS7, DIAPH1, DMAC1, DNAJC10, DNAJC19, DNAJC4, DNASE2, DNPH1, DPH2, DPH5, DPM2, DPM3, DPP3, DPP4, DPY30, DRAP1, DRC2, DRG1, DSTN, DTX3L, DTYMK, DUSP1, DUSP23, DUT, DYNC1I2, DYNLL1, DYNLRB1, EAF2, EBAG9, EBNA1BP2, EBPL, ECH1, ECHDC1, ECHS1, ECI1, ECI2, EDF1, EEF1B2, EEF1E1, EFCAB14, EFR3A, EFTUD2, EGLN1, EIF2AK2, EIF2S1, EIF2S2, EIF2S3, EIF3E, EIF3F, EIF3G, EIF3H, EIF3I, EIF3J, EIF3K, EIF4A2, EIF4E3, EIF4EBP2, EIF4EBP3, EIF6, ELANE, ELAVL1, ELF4, ELOB, ELOF1, ELOVL1, ELP3, ELP5, ELP6, EMC4, ENO1, ENO3, ENY2, EPRS1, EPSTI1, ERAP1, ERAP2, ERGIC1, ERGIC2, ERGIC3, ERI3, ERP29, ERP44, ESYT1, ESYT2, ETFA, ETFB, ETHE1, ETS1, EVI2B, EXOC4, EXOC5, EXOSC1, EXOSC5, FAABTP, FAAP20, FABP5, FAM120A, FAM13A, FAM162A, FAM174C, FAM204A, FAM219B, FAM89B, FARSA, FARSB, FAU, FBL, FBXL8, FBXO6, FCER1G, FCF1, FCGR3A, FCGR3B, FCN1, FCRL3, FDFT1, FDPS, FERMT3, FGFBP2, FGFR1OP2, FGR, FH, FIBP, FKBP1A, FKBP2, FKBP3, FKBP5, FLI1, FLOT2, FLYWCH2, FMC1-LUC7L2, FN3KRP, FOS, GABARAP, GABARAPL2, GADD45GIP1, GALM, GALNT11, GALNT2, GAPDH, GART, GATD3, GBP1, GBP4, GCSAM, GDI2, GEMIN7, GET3, GFER, GFUS, GGCT, GHDC, GHITM, GIMAP1, GIMAP2, GIMAP4, GIMAP5, GIMAP6, GLIPR2, GLO1, GLOD4, GLRX, GLRX3, GLRX5, GLT8D1, GLYR1, GMDS, GMFG, GMPR2, GNAI2, GNB2, GNG2, GNG5, GNLY, GNPAT, GNPDA1, GNPTAB, GNS, GOT2, GPI, GPR160, GPR171, GPS1, GPX1, GPX4, GPX7, GRHPR, GRK6, GRN, GRSF1, GSDMD, GSK3A, GSR, GSTK1, GSTO1, GSTP1, GTF2A2, GTF2H3, GTF3A, GTF3C6, GYS1, GZMA, GZMB, GZMH, GZMK, GZMM, H1-0, H2AC25, H2BC12, H3-3A, HACD2, HACD4, HADH, HADHA, HADHB, HAT1, HAUS1, HAUS4, HAX1, HBA1, HBA2, HBB, HBG2, HCFC1R1, HCLS1, HCST, HDAC1, HDAC2, HDDC2, HDDC3, HDGF, HDHD2, HDHD5, HELZ2, HENMT1, HERC3, HERC5, HERC6, HEXB, HIBADH, HIGD1A, HIGD2A, HIKESHI, HINT1, HINT2, HK1, HLA-B, HLA-C, HLA-DRA, HLA-DRB5, HM13, HMG20B, HMGA1, HMGN4, HMOX2, HNRNPA1L3, HNRNPA2B1, HNRNPA3, HNRNPC, HNRNPH3, HNRNPM, HNRNPR, HPF1, HPRT1, HPS3, HSD17B12, HSD17B4, HSPA8, HSPB1, HSPD1, HSPE1, HTATIP2, HTATSF1, HVCN1, IAH1, IARS1, IARS2, ICAM2, ICE2, ICMT, IDH2, IER3IP1, IFI16, IFI27, IFI27L2, IFI30, IFI35, IFI44, IFI44L, IFI6, IFIH1, IFIT1, IFIT3, IFIT5, IFITM1, IFITM2, IFITM3, IFNGR2, IFT25, IGBP1, IL10RB, IL12RB1, IL2RA, IL2RG, ILK, IMMP1L, IMPDH1, IMPDH2, ING4, INTS8, IPCEF1, IPO4, IPO7, IQGAP1, IRF2, IRF7, IRF8, ISG15, ISG20, ISOC2, ISY1, ITGB1BP1, ITGB2, ITGB7, ITM2A, ITPA, JKAMP, JPT1, JTB, KARS1, KDELR1, KDSR, KHDRBS1, KIAA0040, KIAA0930, KIAA2013, KLF6, KLF9, KLHDC3, KLRD1, KLRF1, KLRG1, KLRK1, KRCC1, KRTCAP2, KYAT3, LAG3, LAMP2, LAMP3, LAMTOR1, LAMTOR2, LAMTOR4, LAP3, LARS1, LASP1, LBH, LBHD1, LBR, LCK, LCMT1, LCP1, LDHB, LDLRAP1, LETMD1, LGALS3BP, LGALS9, LIME1, LIMS1, LIPA, LMAN1, LMAN2, LMBR1, LPAR6, LPCAT1, LPXN, LRP10, LRRC41, LRRC61, LRRC75A, LRRC8D, LSM10, LSM12, LSM4, LSM5, LSM6, LSM7, LTA4H, LY6E, LY75, LY9, LYPLA1, LYPLA2, LYRM1, LYRM4, LYZ, LZIC, M6PR, MACROH2A1, MAD1L1, MAGED2, MAGEF1, MAL, MAN1A1, MAP2K1, MAPK1, MAPK14, MAPK9, MAPKAPK3, MARK2, MAT2B, MATK, MCM3, MCTS1, MDFIC, MDH1, ME2, MEA1, MEAF6, METRN, METTL23, METTL5, MFF, MFHAS1, MFNG, MFSD1, MGAT1, MGMT, MGST3, MICOS10, MICOS13, MIEN1, MIF, MITD1, MLEC, MNAT1, MOCS2, MPC2, MPG, MPHOSPH6, MPI, MPO, MPV17, MRPL1, MRPL11, MRPL12, MRPL14, MRPL15, MRPL16, MRPL18, MRPL20, MRPL21, MRPL23, MRPL24, MRPL28, MRPL34, MRPL36, MRPL37, MRPL40, MRPL43, MRPL48, MRPL51, MRPL52, MRPL57, MRPS11, MRPS12, MRPS15, MRPS18C, MRPS23, MRPS26, MRPS31, MRPS33, MRPS34, MRPS5, MRPS6, MSN, MSRB1, MT1F, MT1X, MT2A, MTCH2, MTG2, MTHFD1, MTHFS, MTIF3, MTLN, MVP, MX1, MX2, MYB, MYC, MYCBP, MYG1, MYL12A, MYL12B, MYL6, MZT2A, NAA38, NAALADL1, NABP2, NACA, NADK, NAP1L1, NAPRT, NASP, NAXE, NBDY, NBR1, NCAPD2, NCKAP1L, NDFIP1, NDRG3, NDUFA1, NDUFA10, NDUFA11, NDUFA12, NDUFA13, NDUFA2, NDUFA7, NDUFA8, NDUFAB1, NDUFAF2, NDUFAF3, NDUFAF8, NDUFB1, NDUFB10, NDUFB2, NDUFB3, NDUFB5, NDUFB6, NDUFB7, NDUFB8, NDUFB9, NDUFS4, NDUFS5, NDUFS6, NDUFS7, NDUFS8, NEDD8, NEK7, NEK9, NELFB, NGLY1, NHEJ1, NHERF1, NHP2, NICOL1, NIPSNAP1, NIT2, NKG7, NME1, NME1-NME2, NME2, NME4, NMI, NMRAL1, NNT, NOA1, NOLC1, NOP10, NPC2, NPDC1, NPM1, NPM3, NPRL3, NPTN, NRDC, NSA2, NSFL1C, NSMCE1, NT5C, NT5C3A, NT5DC1, NTPCR, NUCB1, NUCB2, NUDC, NUDCD2, NUDCD3, NUDT1, NUDT2, NUDT22, NUDT5, NUP42, NUTF2, NXPE3, OARD1, OAS1, OAS2, OAS3, OAZ1, OAZ2, OCEL1, OCIAD1, OCIAD2, OGDH, OLA1, OMA1, ORC3, ORC4, ORMDL2, ORMDL3, OST4, OSTC, OSTF1, OSTM1, OXA1L, OXCT1, OXNAD1, P2RX5, P4HB, PA2G4, PAFAH1B3, PAICS, PAK2, PAM16, PAPSS1, PARK7, PARP1, PARP12, PARP16, PARP4, PARP9, PARVB, PCBP1, PCED1B, PCGF5, PCID2, PCK2, PCMT1, PCMTD1, PDAP1, PDCD10, PDCD2, PDCD5, PDCD6, PDE6D, PDHA1, PDIA3, PDIA4, PDIA6, PDLIM1, PDLIM2, PDS5A, PEA15, PEF1, PEPD, PEX19, PFDN1, PFDN4, PFKL, PFKP, PFN1, PGAM1, PGAM5, PGD, PGLS, PGM1, PHB1, PHF11, PHPT1, PIGK, PIGP, PIGY, PIK3AP1, PIM1, PIN1, PIP4K2A, PITPNA, PITPNB, PKIA, PKM, PLAAT4, PLAC8, PLEK, PLEKHB1, PLEKHF2, PLEKHJ1, PLGRKT, PLPBP, PLSCR1, PLSCR3, PMVK, PNKD, PNP, POC1B, POLD2, POLD4, POLE4, POLR1D, POLR2E, POLR2F, POLR2G, POLR2H, POLR2I, POLR2L, POLR3H, POMGNT1, POP5, PPA1, PPA2, PPCS, PPIA, PPIB, PPID, PPIE, PPIH, PPIL3, PPM1G, PPM1M, PPP1CA, PPP1R14B, PPP2CB, PPP2R3C, PPP2R5D, PPP3CB, PPT1, PRAF2, PRCP, PRDM1, PRDX1, PRDX2, PRDX3, PRDX4, PRDX5, PRDX6, PRELID1, PRF1, PRKACA, PRKACB, PRKAG1, PRKAR1B, PRMT1, PRMT2, PRMT5, PRPS2, PRPSAP1, PRPSAP2, PRR13, PRR5, PRR5L, PRTN3, PRUNE1, PSENEN, PSMA2, PSMA5, PSMA6, PSMA7, PSMB1, PSMB10, PSMB6, PSMC4, PSMC5, PSMD1, PSMD13, PSMD14, PSMD2, PSMD4, PSMD8, PSMD9, PSME1, PSME2, PSME3IP1, PSMF1, PSMG1, PSMG4, PTDSS1, PTEN, PTGER2, PTGES2, PTMS, PTP4A2, PTPA, PTPMT1, PTPN18, PTPN2, PTPN22, PTPN9, PTPRC, PTPRCAP, PTRHD1, PUM2, PUS1, PYCARD, PYCR2, PYGO2, QDPR, QSOX1, RAB10, RAB11A, RAB24, RAB27A, RAB29, RAB37, RAB4B, RAB5B, RAB6A, RAB7A, RAC2, RACK1, RALB, RALBP1, RALY, RAN, RANBP1, RANGRF, RAP1A, RAVER1, RB1, RBBP4, RBBP7, RBCK1, RBIS, RBL2, RBM14, RBX1, RCC1, RDH11, RECQL, REEP5, REPIN1, RER1, REXO2, RFC4, RFXANK, RGL4, RGS10, RGS19, RGS3, RHOA, RHOB, RHOC, RHOT1, RIGI, RINL, RMND5B, RNASEH2B, RNASEH2C, RNASEK, RNF167, RNF181, RNF187, RNF31, RNPEP, ROMO1, RPA1, RPA2, RPA3, RPAP3, RPIA, RPL10A, RPL11, RPL12, RPL14, RPL15, RPL17, RPL18, RPL21, RPL22, RPL22L1, RPL23, RPL23A, RPL24, RPL26, RPL26L1, RPL27, RPL27A, RPL28, RPL29, RPL30, RPL31, RPL32, RPL34, RPL35, RPL35A, RPL36, RPL36AL, RPL37, RPL37A, RPL38, RPL39, RPL41, RPL5, RPL7, RPL8, RPLP0, RPLP1, RPN1, RPN2, RPP25L, RPS10, RPS10-NUDT3, RPS11, RPS12, RPS13, RPS14, RPS15, RPS15A, RPS16, RPS17, RPS2, RPS20, RPS21, RPS23, RPS24, RPS27A, RPS27L, RPS29, RPS3, RPS4X, RPS5, RPS6KA1, RPS6KA3, RPS7, RPSA, RPUSD3, RRAGC, RRAS, RRS1, RSAD1, RSAD2, RSU1, RTCB, RTF2, RTL8C, RTN3, RTRAF, RUFY1, RUVBL1, RUVBL2, RWDD1, S100A11, S100A4, S100A6, S100A8, S100A9, S100B, SAE1, SAMD3, SAMD9, SAMD9L, SAMHD1, SAMM50, SARNP, SARS1, SCFD1, SCOC, SCP2, SDF2L1, SDHAF3, SDHC, SDHD, SEC11A, SEC13, SEC31A, SEC61B, SEC61G, SELENOF, SELENOH, SELENOW, SELL, SELPLG, SEM1, SENP3, SEPTIN2, SEPTIN7, SERF2, SERGEF, SERPINB1, SERPINB6, SET, SETD3, SF3A3, SFT2D1, SH2D3C, SH3BGRL, SH3BGRL3, SH3BP1, SH3BP5, SH3YL1, SHISA5, SHISAL2A, SHMT2, SIGMAR1, SIRPG, SIRT2, SIT1, SKA2, SKAP1, SKIC8, SKP1, SLA2, SLAMF6, SLAMF7, SLC25A11, SLC25A20, SLC25A23, SLC25A46, SLC25A5, SLC35A4, SLC35B2, SLC35D2, SLC38A10, SLC39A1, SLC39A3, SLC39A8, SLC40A1, SLC46A3, SLC50A1, SLC66A3, SLC71A2, SLX9, SMARCB1, SMIM11, SMIM19, SMIM20, SMIM29, SMIM30, SMPD1, SMS, SNAP23, SNAP29, SNAPC5, SNAPIN, SND1, SNF8, SNRPC, SNRPD2, SNRPD3, SNRPE, SNRPN, SNURF, SNX1, SNX14, SNX15, SNX17, SNX19, SNX3, SNX32, SNX6, SOCS2, SOD1, SP110, SP140, SPAG7, SPATS2L, SPCS1, SPCS2, SPG21, SPI1, SPINT2, SPN, SPON2, SPOUT1, SPRYD3, SQOR, SREBF2, SRF, SRI, SRM, SRP14, SRP9, SSBP1, SSNA1, SSR1, SSR2, SSR3, SSRP1, SSU72, ST13, ST6GAL1, STAMBP, STARD3NL, STAT1, STAT2, STIP1, STK16, STK26, STMN1, STMP1, STN1, STOM, STOML2, STRADB, STUB1, STX10, STX8, STYX, SUCLG1, SUCLG2, SUGT1, SUMF2, SUMO2, SUPT20H, SUPT4H1, SUZ12, SYNGR2, SYTL3, TADA3, TAF10, TAF12, TAGLN2, TALDO1, TAPBPL, TARS1, TATDN1, TAX1BP3, TBC1D1, TBCA, TBCB, TCEA1, TCEA3, TCEAL8, TCL1A, TCTA, TESC, TEX264, TFCP2, TFDP1, THAP11, THAP4, THEM4, THEMIS, THOC3, THOC6, THOC7, THYN1, TIGIT, TIMM13, TIMM8B, TIMMDC1, TIMP1, TKFC, TLN1, TM2D1, TM7SF3, TMBIM4, TMBIM6, TMCO1, TMED3, TMED9, TMEM101, TMEM106C, TMEM123, TMEM126B, TMEM141, TMEM147, TMEM14B, TMEM14C, TMEM160, TMEM18, TMEM205, TMEM208, TMEM218, TMEM230, TMEM250, TMEM256, TMEM258, TMEM35B, TMEM42, TMEM59, TMEM69, TMEM87B, TMIGD2, TMOD3, TMSB10, TMSB4X, TMX1, TMX2, TNFAIP8, TNFSF10, TNFSF12, TNFSF8, TOB1, TOMM5, TOMM6, TOP2B, TOR1A, TOR2A, TOR3A, TPD52, TPD52L2, TPM3, TPP1, TPRKB, TPST2, TRADD, TRAF3IP3, TRAFD1, TRAK2, TRANK1, TRAPPC1, TRAPPC3, TRAPPC5, TRAPPC6A, TRAT1, TREX1, TRIM14, TRIM22, TRIM35, TRIM69, TRMT112, TRPT1, TRPV2, TSC22D4, TSEN15, TSLIG1, TSPAN17, TSPAN3, TSPAN31, TSPO, TSR3, TSTD1, TTC1, TTC38, TWF2, TXN, TXN2, TXNDC12, TXNDC15, TXNDC17, TXNDC9, TXNL1, TXNL4A, TYMP, TYROBP, TZMP1, UBA2, UBA3, UBB, UBE2D2, UBE2E1, UBE2L3, UBE2L6, UBE2M, UBE2V1, UBE2V2, UBIAD1, UBL5, UBL7, UBLCP1, UBQLN2, UBQLN4, UBR7, UBXN1, UCHL3, UCHL5, UCP2, UFC1, UFD1, UGCG, UGP2, UHMK1, UNC45A, UNC50, UNC93B1, UPP1, UQCC2, UQCR10, UQCR11, UQCRB, UQCRC1, UQCRC2, UQCRH, UQCRQ, URM1, UROD, USB1, USO1, USP18, UTP6, VAMP4, VAMP5, VAMP8, VASP, VAT1, VCL, VDAC2, VEGFB, VIM, VKORC1, VMP1, VNN2, VPS26B, VPS26C, VPS35, VPS35L, VPS36, VPS72, VRK3, VSIR, VTI1B, WARS1, WASHC3, WBP1L, WDR1, WDR54, WDR77, WDR83OS, WRNIP1, XAF1, XBP1, XPOT, XRCC1, XRCC5, XRCC6, XRN2, XTBD1, YBEY, YBX1, YBX3, YIF1A, YIF1B, YIPF1, YWHAH, YWHAQ, ZBED11, ZCRB1, ZDHHC2, ZFAND1, ZMAT5, ZNF277, ZNF512, ZNF524, ZNF581, ZNF585A, ZNF664, ZNF688, ZNF706, ZNF787, ZNHIT1, ZSWIM7, ZYX

Column: pone.0141171.s004.xls-Genes_UP_mRNA-Unnamed_12
Genes (1238): A1BG, AAGAB, AAMP, AARS1, ABCF2, ABHD17A, ABI3, ABRACL, ABRAXAS1, ACAA2, ACADM, ACAT1, ACOT8, ACP5, ACSL5, ACSS1, ACTL6A, ACTR3, ADA, ADAM10, ADD3, ADGRG1, ADISSP, ADSL, ADTRP, AGAP2, AGFG1, AGFG2, AGTRAP, AHCY, AHCYL1, AHSA1, AIDA, AIFM1, AK2, AKR1A1, AKR7A2, ALDH18A1, ALDH9A1, ALDOC, ALG3, ALG8, ALOX5AP, ANAPC11, ANAPC16, ANAPC7, ANP32A, ANTKMT, ANXA2R, ANXA4, ANXA6, AP1M1, AP1S2, AP2B1, AP2S1, APBA2, APEH, APEX1, APMAP, APOBEC3C, APOBEC3G, APOL1, ARFRP1, ARL1, ARL2, ARL5A, ARL6IP5, ARLN, ARMC6, ARNT, ARPC1B, ARPC3, ARPC4, ARPC5, ARRDC3, ASCC1, ASH2L, ATF1, ATIC, ATOX1, ATP13A3, ATP1A1, ATP5F1C, ATP5F1E, ATP5MC1, ATP5MC2, ATP5MF, ATP5MK, ATP5PB, ATP5PD, ATP5PF, ATP6V0E1, ATP6V0E2, ATP6V1D, ATP6V1F, ATPAF1, AZI2, AZU1, B3GALT6, BABAM1, BANF1, BATF, BBS2, BCL2, BCL2L1, BCL2L12, BCL2L13, BDH1, BEX3, BID, BIN1, BLCAP, BOLA3, BORCS7, BRK1, BST2, BTN3A2, BZW2, C11orf68, C12orf76, C14orf119, C15orf40, C19orf12, C19orf25, C1orf162, C22orf39, C2orf68, CAD, CALCOCO2, CALHM6, CALM3, CANX, CAP1, CAPG, CAPN1, CAPZA1, CAPZB, CARD16, CARS1, CASP1, CASP4, CASP6, CAT, CBFB, CBR1, CBX1, CCDC107, CCDC32, CCDC85B, CCDC90B, CCDC97, CCT3, CCT5, CCT6A, CCT7, CCT8, CD244, CD27, CD320, CD3D, CD3E, CD3G, CD48, CD53, CD63, CD7, CD74, CD79B, CD82, CD8A, CD8B, CD8B2, CDC26, CDCA7L, CDIP1, CDIPT, CDK2AP2, CDK4, CEACAM21, CENPK, CERS2, CERS4, CFAP298, CFDP1, CFL1, CFP, CHCHD1, CHCHD10, CHI3L2, CHMP2A, CHMP4A, CHMP5, CHST12, CHST2, CHTF8, CIAO1, CIAO2A, CIAPIN1, CINP, CISH, CITED4, CKLF, CKS1B, CLIC3, CLNS1A, CLPP, CLPTM1L, CMC1, CMPK2, CMSS1, CNDP2, CNN2, CNOT11, CNPY2, CNPY3, COA3, COA4, COA5, COA6, COA8, COASY, COG4, COMMD3, COMMD4, COMMD6, COMMD8, COMT, COPA, COPB2, COPS5, COPS6, COPS7B, COPS9, COPZ1, COQ4, COQ9, CORO1A, COX16, COX5A, COX6B1, COX6C, COX7A2L, CPNE1, CPNE3, CREB3, CREBL2, CRELD1, CRLS1, CSK, CSTB, CTNNBL1, CTSC, CTSD, CTSG, CTSS, CTSZ, CUEDC2, CX3CR1, CXXC5, CYB561A3, CYB5A, CYB5B, CYB5R1, CYBA, CYBC1, CYC1, CYFIP2, CYP4V2, DACT1, DAD1, DAPK3, DARS1, DBI, DBNL, DCAF11, DCAF13, DCK, DCTN2, DCTPP1, DDB1, DDT, DDX19A, DDX41, DDX60, DEF6, DEFA3, DEFA4, DEMA1, DENND2D, DENR, DEXI, DHPS, DHRS4, DHRS7, DIAPH1, DMAC1, DNAJA3, DNAJC10, DNASE2, DNPH1, DPH2, DPH5, DPM2, DPM3, DPP3, DPP4, DPY30, DRAP1, DRC2, DTX3L, DTYMK, DUSP1, DUSP23, DUT, DYNC1I2, DYNLL1, DYNLRB1, EAF2, EBAG9, EBNA1BP2, EBPL, ECH1, ECHDC1, ECHS1, ECI2, EFCAB14, EFR3A, EFTUD2, EGLN2, EIF2AK2, EIF2S1, EIF2S2, EIF2S3, EIF3I, EIF3J, EIF4A2, EIF4EBP2, EIF4EBP3, ELANE, ELAVL1, ELP3, ELP5, ENO1, ENO3, ENY2, EPRS1, EPSTI1, ERAP1, ERAP2, ERGIC1, ERGIC2, ERI3, ESYT1, ETFA, ETFB, ETS1, EXOC5, EXOSC1, EXOSC10, EXOSC5, FAAP20, FAM162A, FARSA, FARSB, FBXL8, FBXO6, FCER1G, FCF1, FCGR3B, FCRL3, FDPS, FERMT3, FGFR1OP2, FGR, FH, FIBP, FKBP1A, FKBP2, FKBP3, FKBP5, FLI1, FLII, FLYWCH2, FN3KRP, FOS, GABARAP, GABARAPL2, GALM, GALNT2, GANAB, GART, GATD3, GBP1, GBP4, GCDH, GCSAM, GDI2, GET3, GGCT, GHDC, GHITM, GIMAP1, GIMAP2, GIMAP4, GIMAP5, GIMAP6, GLIPR2, GLRX, GLYR1, GMPR2, GNG5, GNPAT, GNPDA1, GNPTAB, GNS, GOT2, GPI, GPR160, GPR171, GPS1, GPX1, GPX7, GRHPR, GRK6, GRN, GSDMD, GSK3A, GSR, GSTO1, GSTP1, GYS1, GZMA, GZMB, H2BC12, HACD4, HACL2, HADH, HADHB, HAUS1, HAUS4, HAX1, HBG2, HCLS1, HCST, HDAC2, HDDC2, HDDC3, HDGFL2, HDHD2, HDHD5, HELZ2, HEMK1, HENMT1, HERC4, HERC5, HERC6, HEXB, HIGD1A, HIGD2A, HIKESHI, HINT2, HLA-B, HLA-C, HLA-DRA, HLA-DRB1, HLA-DRB5, HM13, HMG20B, HMGN4, HMOX2, HNRNPA2B1, HNRNPH3, HPF1, HPS3, HSD17B12, HSD17B4, HSPA8, HSPB1, HSPD1, HTATIP2, HTATSF1, HVCN1, IARS1, IARS2, ICAM2, ICE2, ICMT, IDH2, IER3IP1, IFI27, IFI35, IFI44, IFI44L, IFI6, IFIT1, IFIT3, IFITM1, IFITM2, IFITM3, IFNGR2, IGSF8, IL10RB, IL24, IL2RA, IL2RG, ILK, IMMP1L, IMPDH2, ING4, INTS8, IPCEF1, IPO4, IPO7, IPO8, IQGAP1, IRF2, IRF7, IRF8, ISG15, ISG20, ISOC2, ISY1, ITGB1BP1, ITGB7, ITM2A, ITPA, JAML, JKAMP, JPT1, KARS1, KCNAB2, KDELR1, KIAA0040, KIAA2013, KLHDC3, KLRD1, KLRF1, KLRG1, KLRK1, KRCC1, KRTCAP2, KYAT3, LAMP2, LAMP3, LAMTOR2, LAP3, LARS1, LASP1, LBH, LBHD1, LBR, LCK, LCMT1, LCP1, LDHB, LDLRAP1, LGALS3BP, LGALS9, LIPA, LMAN1, LMAN2, LMBR1, LPAR6, LPCAT1, LPXN, LRPPRC, LRRC41, LRRC61, LSM10, LSM4, LSM6, LTA4H, LY6E, LY75, LY9, LYPLA2, LYRM1, LYRM4, LYZ, LZIC, M6PR, MACROH2A1, MAD1L1, MAGED2, MAGEF1, MAL, MAN1C1, MAP2K1, MAPK1, MAPK14, MAPKAPK3, MARK2, MAT2B, MATK, MCM3, MCTS1, MDFIC, MDH1, ME2, MEA1, MED16, METTL5, MFSD1, MGAT1, MGMT, MGST3, MICOS10, MICOS13, MIF, MITD1, MOCS2, MPHOSPH6, MPI, MPO, MPV17, MRPL11, MRPL12, MRPL14, MRPL16, MRPL18, MRPL20, MRPL24, MRPL34, MRPL37, MRPL48, MRPL51, MRPL52, MRPL57, MRPS11, MRPS25, MRPS26, MRPS31, MRPS33, MRPS34, MRPS5, MRPS6, MSL3, MSN, MSRB1, MT1F, MTCH2, MTG2, MTHFS, MTIF3, MTLN, MVP, MX1, MX2, MYB, MYC, MYCBP, MYG1, MYL12A, MYL12B, MYL6, NAA38, NAALADL1, NABP2, NADK, NAPRT, NARS1, NASP, NAXE, NBR1, NCAPD2, NCKAP1L, NDFIP1, NDUFA11, NDUFA12, NDUFA2, NDUFA7, NDUFA8, NDUFAF2, NDUFAF3, NDUFAF8, NDUFB1, NDUFB10, NDUFB2, NDUFB3, NDUFB5, NDUFB6, NDUFS6, NDUFS7, NDUFS8, NEDD8, NEK7, NEK9, NELFB, NGLY1, NHEJ1, NHERF1, NHP2, NICOL1, NIPSNAP1, NIT2, NKG7, NME1, NME1-NME2, NME2, NME4, NMI, NMRAL1, NNT, NOLC1, NOP10, NPC2, NPDC1, NPM3, NPTN, NSA2, NSFL1C, NSMCE1, NT5C3A, NT5DC1, NTPCR, NUCB2, NUDC, NUDCD2, NUDCD3, NUDT1, NUDT2, NUDT22, NUDT5, NUP42, NUTF2, OAS1, OAS2, OAS3, OAZ1, OAZ2, OCEL1, OCIAD1, OMA1, ORC3, ORMDL2, OSGEP, OSTC, OSTF1, OSTM1, OXCT1, OXNAD1, P2RX5, PA2G4, PACSIN2, PAFAH1B3, PAICS, PAM16, PAPSS1, PARK7, PARP1, PARP12, PARP16, PARP4, PARP9, PCED1B, PCID2, PCK2, PCMT1, PCMTD1, PDAP1, PDCD10, PDCD2, PDCD5, PDCD6, PDE6D, PDHA1, PDIA4, PDIA6, PDLIM1, PDLIM2, PDS5A, PEA15, PEF1, PFKL, PFKP, PFN1, PGAM5, PGD, PGLS, PHB1, PHF11, PHPT1, PIGK, PIGP, PIGY, PIK3AP1, PIM1, PITPNA, PITPNB, PKM, PLAAT4, PLAC8, PLEK, PLEKHB1, PLGRKT, PLPBP, PLSCR1, PMVK, PNKD, PNP, POLD2, POLD4, POLR2E, POLR2F, POLR2G, POLR2H, POLR2L, POP5, PPA1, PPA2, PPIA, PPID, PPIE, PPIL3, PPM1G, PPP1CA, PPP1R14B, PPP2CB, PPP2R3C, PPP2R5D, PPP4C, PPT1, PRCP, PRDM1, PRDX1, PRDX3, PRDX4, PRDX5, PREB, PRELID1, PRF1, PRKACB, PRKAG1, PRKAR1B, PRKDC, PRMT1, PRMT2, PRMT5, PRPS2, PRPSAP1, PRPSAP2, PRR13, PRR5, PRR5L, PRTN3, PRUNE1, PSD4, PSENEN, PSMA5, PSMA6, PSMA7, PSMB10, PSMC4, PSMC5, PSMD1, PSMD13, PSMD2, PSMD4, PSMD9, PSME1, PSME2, PSME3IP1, PSMG1, PSMG4, PTEN, PTGER2, PTGES2, PTPA, PTPN18, PTPN9, PTPRC, PTPRCAP, PUM2, PUS1, PYCARD, PYCR2, PYGO2, QDPR, QSOX1, QTRT1, RAB10, RAB11A, RAB24, RAB29, RAB4B, RAB5B, RAC2, RALB, RALBP1, RANGRF, RASAL3, RAVER1, RBCK1, RBIS, RBM14, RBX1, RCC1, RDH11, RECQL, REEP5, REPIN1, RER1, RFXANK, RGL4, RGS14, RGS19, RGS3, RHOT1, RIGI, RINL, RMND5B, RNASEH2B, RNASEH2C, RNF167, RNF181, RNF187, RNF31, ROMO1, RPA1, RPA2, RPA3, RPAP3, RPL26, RPN1, RPP25L, RPS10-NUDT3, RPS17, RPS21, RPS24, RPS27L, RPS6KA1, RPUSD3, RSAD1, RSAD2, RTCB, RTF2, RTL8C, RTN3, RUFY1, RUVBL1, RUVBL2, S100A11, S100A8, S100A9, S100B, SAE1, SAMD3, SAMD9, SAMD9L, SAMHD1, SAMM50, SARS1, SCAP, SCFD1, SCOC, SCP2, SDF2L1, SDHAF3, SDHC, SDHD, SEC11A, SELENOH, SELL, SELPLG, SEM1, SEPTIN1, SEPTIN2, SERF2, SERINC3, SERPINB1, SETD3, SETX, SF3A3, SF3B3, SFT2D1, SH2D3C, SH3BP5, SH3YL1, SHISA5, SHISAL2A, SHMT2, SIGMAR1, SIRPG, SIRT2, SIT1, SKA2, SKIC8, SKP1, SLA2, SLAMF6, SLAMF7, SLC25A11, SLC25A20, SLC35A4, SLC35B2, SLC38A10, SLC39A1, SLC39A3, SLC39A8, SLC40A1, SLC46A3, SLC50A1, SLC66A3, SLC71A2, SLX9, SMIM11, SMIM20, SMIM29, SMIM30, SMS, SNAP23, SNAPC5, SNAPIN, SNF8, SNRPD2, SNRPD3, SNURF, SNX1, SNX14, SNX17, SNX3, SNX32, SOAT1, SOCS2, SP110, SP140, SPATS2L, SPCS1, SPCS2, SPN, SPON2, SPOUT1, SPRYD3, SQOR, SRI, SRM, SRP9, SRSF5, SSBP1, SSNA1, ST6GAL1, STARD3NL, STARD5, STAT1, STAT2, STIP1, STK16, STK26, STMN1, STN1, STOML2, STRADB, STT3A, STX4, STYX, SUCLG1, SUGT1, SUPT20H, SUSD3, SUZ12, SYNGR2, SYTL3, TADA3, TAF12, TAGAP, TALDO1, TAPBPL, TARS1, TATDN1, TAX1BP3, TBCA, TCEA3, TCEAL8, TCL1A, TEX264, TFCP2, THEM4, THOC3, THOC6, THOC7, THYN1, TIGIT, TIMM13, TIMM8B, TIMMDC1, TLN1, TM2D1, TM7SF3, TMBIM4, TMCO1, TMED3, TMED9, TMEM101, TMEM106C, TMEM126B, TMEM141, TMEM147, TMEM14C, TMEM160, TMEM208, TMEM218, TMEM230, TMEM250, TMEM256, TMEM258, TMEM35B, TMEM42, TMEM59, TMEM69, TMIGD2, TMOD3, TMSB10, TMX1, TMX2, TNFAIP8, TNFSF10, TNFSF8, TOB1, TOMM5, TOMM6, TOP2B, TOR1A, TOR2A, TOR3A, TPD52, TPD52L2, TPM3, TPP1, TPST2, TRADD, TRAF3IP3, TRAFD1, TRANK1, TRAP1, TRAPPC1, TRAPPC3, TRAPPC5, TRAPPC6A, TRAT1, TRIM14, TRIM22, TRIM35, TRIM44, TRIM69, TRMT112, TRMT2A, TRPT1, TRPV2, TSC22D4, TSEN15, TSLIG1, TSPAN3, TSPAN31, TTC1, TTC38, TWF2, TXN, TXN2, TXNDC12, TXNDC15, TXNDC17, TXNL1, TYMP, TZMP1, UBA3, UBASH3A, UBE2E1, UBE2L6, UBE2V2, UBL5, UBL7, UBQLN2, UBR7, UBXN1, UCP2, UGCG, UGP2, UNC45A, UNC50, UNC93B1, UPP1, UQCC2, UQCR10, UQCR11, UQCRC1, UQCRC2, UQCRH, UROD, USB1, USO1, USP18, UTP6, VAMP5, VAMP8, VASP, VAT1, VCL, VKORC1, VMP1, VNN2, VPS16, VPS26C, VPS35, VPS35L, VPS36, VPS72, VRK3, VSIR, VTI1B, WASHC3, WBP1L, WDR1, WDR77, WDR83OS, WRNIP1, XAF1, XBP1, XPO1, XRCC1, XRCC5, XRN2, YARS1, YBEY, YIF1A, YIF1B, ZBED11, ZCRB1, ZDHHC2, ZFTRAF1, ZMAT5, ZNF512, ZNF524, ZNF585A, ZNF664, ZNF706, ZNF787, ZNHIT1, ZSWIM7

Column: pone.0141171.s004.xls-Genes_UP_mRNA-Unnamed_13
Genes (147): A1BG, ACTN1, ADTRP, AK5, ANTKMT, ANXA2R, APBA2, APBB1, ARMH1, AZU1, BCL2, BEX3, BOD1, BTG1, C12orf76, CCR7, CD55, CD79B, CD8B, CD8B2, CENPK, CISH, CITED4, CRYBG1, CTSG, CYB561A3, CYB5A, DACT1, DDIT4, DEFA3, DEFA4, DPH5, DPP4, DUSP1, EEF1B2, EIF4EBP3, ELANE, FAM13A, FBXO32, FKBP5, FOS, GGPS1, GIMAP1, GIMAP5, GIMAP7, GPR160, GPR171, HBA1, HBA2, HBB, HBG2, HLA-DRA, HSPB1, HVCN1, IFI27, IFNGR2, IL2RA, IL4R, IL6R, IL6ST, IL7R, IMPDH2, IRF8, ITGA6, KLF9, LBH, LDLRAP1, LEF1, LINS1, LPAR6, LRRC75A, LYZ, MAGEF1, MAN1C1, MID1IP1, MPO, MYB, MYC, NDFIP1, NME4, NPDC1, NUDT2, OXNAD1, PDE4B, PIK3IP1, PIM1, PPIL3, PRTN3, PTGER2, PYCR2, RGCC, RGL4, RHOH, RPL10A, RPL12, RPL18, RPL23, RPL31, RPL35, RPL7, RPS10, RPS14, RPS17, RPS21, RPS24, RPS28, RPS5, RPS8, S100A8, S100A9, SATB1, SELENOH, SESN1, SESN3, SH3YL1, SLC25A37, SLC40A1, SLC50A1, SOCS1, SOCS2, SPINT2, SRGN, SRSF5, STMN3, STRADB, TAGAP, TCEA3, TCL1A, TMEM35B, TMEM63A, TMIGD2, TNFSF8, TOB1, TOP1MT, TRABD2A, TRAT1, TRIM4, TSPAN3, TSTD1, TXK, TZMP1, UBQLN2, UGCG, VNN2, YBEY, YBX3, ZNF585A

Column: pone.0141171.s004.xls-Genes_UP_mRNA-Unnamed_14
Genes (141): A1BG, ACTN1, ADTRP, AK5, ANTKMT, ANXA2R, APBA2, APBB1, ARFRP1, ARL6IP5, ARNT, AZU1, BCL2, BEX3, BOD1, C11orf21, C12orf76, C1orf162, CALHM6, CAPG, CAT, CCR7, CD300A, CD55, CD79B, CD8B2, CENPK, CISH, CITED4, CRYBG1, CTSG, CYB561A3, CYB5A, DACT1, DEFA3, DEFA4, DEMA1, DPH5, DPP4, DPYD, DUSP1, EEF1B2, EIF4EBP3, ELANE, FAM13A, FCGR3B, FKBP5, FOS, GGPS1, GIMAP1, GIMAP4, GIMAP5, GIMAP7, GLUL, GPR160, GPR171, HBA1, HBA2, HBB, HBG2, HDHD2, HLA-DRA, HSD17B4, HSPB1, HVCN1, IFI27, IFNGR2, IL2RA, IL4R, IL6R, IL7R, IMPDH2, IRF8, ITGA6, LBH, LDLRAP1, LPAR6, LRRC75A, LYZ, MAN1C1, MAPKAPK3, MID1IP1, MPO, MYB, MYC, MYL12A, NDFIP1, NME4, NPDC1, OXNAD1, PACSIN2, PCMTD1, PDE4B, PIM1, PPIL3, PRTN3, PTGER2, PYCR2, RGCC, RGL4, RPL18, RPS17, RPS28, RPS5, S100A8, S100A9, SELENOH, SESN1, SESN3, SH3YL1, SHISAL2A, SLC25A37, SLC40A1, SNX19, SOCS1, SOCS2, SPINT2, SRGN, SRSF5, SSBP2, STMN3, STRADB, TAGAP, TCEA3, TCL1A, TMEM250, TMEM35B, TMEM63A, TMIGD2, TNFSF8, TOB1, TRAT1, TRIM4, TSPAN18, TSPAN3, TXK, UBQLN2, UGCG, YBEY, YBX3, ZNF585A
